Paper: PMC7438949
Source: Rummagene, which extracts columns of genes from supplementary tables. Genes are given as human symbols even where the study used another organism, and not in the table's order.

Column: fonc-10-01144.nxml--Markers
Caption: The results for immunostaining are presented in Tables 4, **5**  Results of staining for other immunomarkersCOX-2p53PRHLA-EHLA-GARERHER2
Genes (5): AR, ERBB2, HLA-E, HLA-G, PTGS2
